Paper: PMC11718114
Source: Rummagene, which extracts columns of genes from supplementary tables. Genes are given as human symbols even where the study used another organism, and not in the table's order.

Column: 41467_2024_55766_MOESM1_ESM.pdf-0-Protein_Syringe
Genes (6): RIT1, RRAS, RRAS2, MRAS, NRAS, HRAS
